Paper: PMC12425701
Source: Rummagene, which extracts columns of genes from supplementary tables. Genes are given as human symbols even where the study used another organism, and not in the table's order.

Column: mmc1.docx-0-Customer_Name
Genes (36): TNFRSF11A, COL1A2, ALPL, OAZ1, BGLAP, SPP1, FGFR2, TNFAIP6, IL6, IHH, TNFRSF11B, GAPDH, IGF2, MMP9, ANGPT1, BMP2, WNT16, CCL2, SMAD5, PTGS2, CCL7, HGF, SEMA3A, GUSB, BMP7, TNFSF11, IL10, SOX9, SP7, IL1RN, VEGFB, VEGFA, CXCL8, IDO1, RUNX2, CSF1

Column: mmc1.docx-0-HUGO_Gene
Genes (38): IL1RN, CCL2, VEGFA, SMAD5, HGF, CXCL8, BMP2, FGFR2, GUSB, SPP1, IL6, RUNX2, WNT16, IDO1, ANGPT1, TNFSF11, OAZ1, CCL7, ALPL, IL10, IHH, LGALS9, SP7, TNFRSF11A, COL1A2, WNT5A, TNFAIP6, VEGFB, IGF2, MMP9, SOX9, CSF1, PTGS2, BGLAP, GAPDH, BMP7, TNFRSF11B, SEMA3A
